Paper: PMC10590504
Gene lists read by software from the paper's tables and supplementary files (Rummagene). Names were converted to human gene symbols, whatever the organism studied; row order is not kept.

Column: 12864_2023_9736_MOESM1_ESM.xlsx-Table_S1-CL-Unnamed_6
Caption: SNPs (< 1 Mb) using BioMart in the Ensembl database (Ensembl Genes 106; Table **S1**)  Supplementary Material 1
Genes (64): ADGRF1, ADGRF5, ANKRD66, BPNT2, C1RL, C8orf89, CD163L1, CD2AP, CES1, CHCHD7, CLSTN3, CYP39A1, ELP2, FHOD3, FKBP15, GADL1, HSDL2, INIP, IRX5, IRX6, KCNB2, KIAA1958, LPCAT2, LYN, MEP1A, MMP2, MOCOS, MOS, MT1A, MT1E, MT2A, MT3, PENK, PEX5, PLA2G7, PLAG1, PTBP3, RBMS3, RBP5, RCAN2, RDH10, RPL7, RPRD1A, RPS20, SBSPON, SDR16C5, SLC25A27, SLC31A1, SLC31A2, SLC39A6, SLC46A2, SLC6A2, SNX30, STAU2, SUSD1, TDRD6, TERF1, TGFBR2, TGS1, TMEM68, TNFRSF21, TPGS2, XKR4, ZFP37

Column: 12864_2023_9736_MOESM1_ESM.xlsx-Table_S4-EC-Unnamed_6
Caption: SNPs (< 1 Mb) using BioMart in the Ensembl database (Ensembl Genes 106; Table **S1**)  Supplementary Material 1
Genes (148): ABCF1, ABHD16A, ABT1, AGER, AGPAT1, AIF1, ALDH1L1, APOM, ATAT1, ATF6B, ATP13A4, ATP13A5, ATP6V1G2, BAG6, BTN1A1, C2, C4A, CD99, CFAP100, CFB, CHCHD6, CHST13, CLIC1, CSNK2B, CYP21A2, DDAH2, DDR1, DDX39B, DHX16, DXO, EGFL8, EHMT2, FKBPL, FLOT1, GABBR1, GNL1, GPANK1, GPSM3, GTF2H4, H2AC11, H2AC12, H2AC14, H2AC17, H2BC11, H2BC12, H2BC13, H2BC14, H2BC15, H4C11, H4C12, H4C13, H4C9, HMGN4, HSPA1A, HSPA1L, IER3, KLF15, LSM2, LST1, LTA, LTB, LY6G5B, LY6G5C, LY6G6C, LY6G6D, LY6G6F, MCCD1, MDC1, MOG, MPIG6B, MRPS18B, MSH5, NCR3, NELFE, NEU1, NFKBIL1, NKAPL, NOTCH4, NRM, OPA1, OR10C1, OR11A1, OR12D2, OR12D3, OR14J1, OR2B2, OR2B3, OR2B6, OR2H1, OR2I1, OR2J1, OR2J3, OR2W1, OR5V1, PBX2, PGBD1, PLAAT1, PLXNA1, POLR1H, POM121L2, PPP1R10, PPP1R11, PPP1R18, PPT2, PRR3, PRRC2A, PRRT1, PRSS16, RNF39, RNF5, RPP21, SAPCD1, SFTA2, SKIC2, SLC41A3, SLC44A4, TNF, TNXB, TRIM10, TRIM15, TRIM26, TRIM27, TRIM31, TRIM39, TRIM40, TUBB, TXNRD3, UBD, UROC1, VARS1, VARS2, VWA7, WHR1, ZBTB12, ZFP57, ZKSCAN4, ZKSCAN8, ZNF165, ZNF184, ZNF311, ZNF322, ZNF391, ZSCAN12, ZSCAN16, ZSCAN26, ZSCAN31, ZSCAN9, ZXDC

Column: 12864_2023_9736_MOESM1_ESM.xlsx-Table_S7-EC-Unnamed_6
Caption: SNPs (< 1 Mb) using BioMart in the Ensembl database (Ensembl Genes 106; Table **S1**)  Supplementary Material 1
Genes (12): ALDH1L1, CFAP100, CHCHD6, CHST13, KLF15, MCM2, PLXNA1, SLC41A3, TPRA1, TXNRD3, UROC1, ZXDC
